Paper: PMC9731139
Gene lists read by software from the paper's tables and supplementary files (Rummagene). Names were converted to human gene symbols, whatever the organism studied; row order is not kept.

Column: fnins-16-1030512.nxml--Unnamed_0
Caption: et al., 2022, neurodegenerative disease (Yao et al., 2021; Ben-Zaken et al., 2022) etc. (**Table 1**)  Long-chain acyl-coenzyme A synthetases (ACSLs) and nervous system diseases (NSDs)NameACSL1ACSL3ACSL4ACSL5ACSL6
Genes (5): ACSL5, ACSL4, ACSL3, ACSL1, ACSL6
